Paper: PMC12342286 (part 1 of 2)
Gene lists read by software from the paper's tables and supplementary files (Rummagene). Names were converted to human gene symbols, whatever the organism studied; row order is not kept.

Column: ppat.1013402.s007.xlsx-1-1_Spleen-T_cell-Gene
Genes (87): RESF1, RPS7, TOX, PTPRC, LTB, ATP1B1, SEH1L, DUSP2, SH2D1A, FGL2, CRTAM, DOCK10, SKAP1, KLRK1, TNFAIP3, ETS1, NKG7, GNLY, RPS23, CD247, CISH, PRF1, NCR3, PTPRCAP, XCL1, IL2RB, DAPL1, DUSP6, TIMP1, BST2, JUN, BTG2, IL18, ACTG1, CD3D, FYB1, TNFSF8, P2RY10, ALOX5AP, LGALS1, ID2, RPS12, PTGER4, NR4A2, SYTL3, STAT4, RGS1, RAMP1, CD8B, KLRD1, ZAP70, PIK3R1, CHCT1, S100A10, GATA3, CCL4, CD3G, SPOCK2, TNFSF10, IL2RG, TRAT1, GZMH, KLRG1, CD3E, APOL6, PDE3B, CTSW, CD96, ZFP36L2, CD8A, KLRC1, RPLP1, PLAAT3, CD27, PVRIG, ITGA4, BTG1, STK17B, GZMB, CD5, IL7R, EMP3, CD69, CCL5, GZMA, PRKCH, CD2

Column: ppat.1013402.s007.xlsx-1-2_Spleen-B_cell-Gene
Genes (92): PTPRCAP, CD40, IGLL1, INKA1, ANKRD12, MYB, CD69, LTB, TCF4, NIBAN3, GADD45A, BTLA, HLA-DMB, BTG1, SOX4, ID3, BCL11A, JMJD1C, MS4A1, MBD4, RPS23, FCRL1, DCK, SWAP70, PAX5, SYK, TMEM154, DKK1, KDM5A, HLA-DRA, PLAC8, AP1B1, IFITM3, EPCAM, TOP2B, RPS12, MIS18BP1, BLNK, ARID4B, SMC6, RALGPS2, ITPR2, PTPN6, CTSH, SYVN1, FCMR, PRKX, CD38, SDC4, RPS7, POU2AF1, VPREB1, FCRLA, IKZF3, SMCHD1, CD19, GRSF1, CD79A, CD22, C1orf54, CD24, RESF1, CD2AP, BCAS4, TPM2, VPREB3, ADAM9, FCRL5, BANK1, FAM107B, CXCR4, ETS1, FAM53B, TNFRSF21, CD74, MX1, HLA-DOB, HVCN1, ACP5, SEPTIN6, UTRN, FAM3B, GAB1, TRIM22, PLEKHA2, CD79B, MEF2C, TCF3, S1PR1, CORO1A, SPTBN1, PAXX

Column: ppat.1013402.s007.xlsx-1-3_Spleen-B_PBPC_cell-Gene
Genes (63): ITGA6, XBP1, TXNDC5, MT1B, IRF4, TNFRSF13B, HSP90B1, POU2AF1, TNFRSF17, CSF2RB, SDF2L1, EDEM3, FAS, CALR, PRDM1, CENPE, SYVN1, LMAN1, GOLGB1, PRDX4, HSPA5, MT1G, CRELD2, JCHAIN, CHCHD10, PPIB, SPATS2L, EPDR1, PARM1, PIM1, ISG20, MKI67, AURKB, SEC11C, CTSH, TEX9, NME1, EAF2, ZBP1, FKBP11, CCR10, ELL2, RRBP1, TXNDC11, MZB1, GLCCI1, NUCB2, IGLL1, DERL3, KCNN2, CENPF, MIF, MANF, SELENOM, STAMBPL1, ANKRD12, FCGR2B, TOP2A, PDIA4, UBE2S, ASPM, SMC4, H2AC25

Column: ppat.1013402.s007.xlsx-1-4_Spleen-MΦ-Gene
Genes (91): SAT1, CST3, CD14, LST1, BLVRB, RGS2, GLUL, CD163, CD86, GNPDA2, QPRT, NRN1, APBB1IP, LRP1, GRN, CD5L, NPC2, MAN2B1, SLC3A2, HEXB, SLC40A1, CTSZ, LRRC25, FCER1G, B2M, FCGR3B, SIGLEC1, AIF1, EPSTI1, CD300LF, SLAMF9, ACSF2, NPL, SELENOP, FBP1, GUSB, FCN1, FABP2, LGMN, BLVRA, TIMD4, HMOX1, C1QC, FCGRT, SPIC, CTSS, FCGR1A, GPBAR1, SPATS2L, TYROBP, BPI, PLD3, ITM2C, IFNGR2, VCAM1, PSAP, CCL8, SLC7A8, C4BPA, ADA2, PDK4, EPB41L3, PLA2R1, IL18, S100A6, HEBP1, CD2AP, C1QB, PPARG, TXNIP, CPVL, SLC11A1, PIP4K2A, ABI3, CTSD, PYCARD, CD68, CLEC4M, FABP5, FTH1, NRP2, PPT1, LY86, ITGB5, CD63, EGFL7, RNASET2, ID2, HSPB1, CFP, MAN1A1

Column: ppat.1013402.s007.xlsx-1-5_Spleen-Monocyte-Gene
Genes (91): RETN, SAMD9L, SAT1, SPI1, STING1, GGH, PLEKHO1, CD14, LMO2, HLA-DMB, TYROBP, NCF2, EPSTI1, CCL23, FGL2, ITGA4, IL1B, PECAM1, SNX10, AP1S2, RGS2, THBS1, VMP1, FOS, ZFP36, ACTG1, BCL2A1, TIFAB, UPP1, TMEM150B, CXCL14, TKT, F5, IFI30, FLNA, FCGR3B, LGALS3, APOBEC3G, TIMP2, ANXA1, FCN1, FGR, VCAN, FCER1G, HSPB1, IFNGR2, ALAS1, PLBD1, ATP1B1, CAPG, PYCARD, CD44, LYZ, S100A6, CD86, BPI, S100P, MGST1, CCDC88A, PRDX5, RNASE6, TNFSF13, CPVL, ENO1, VIM, DNASE1L3, GRN, SPP1, IGSF6, SERPINB10, TPM4, GPX1, PGD, LGALS1, EMP3, SMPDL3A, TLR8, SAMHD1, TREM1, F13A1, THY1, CD74, NR4A1, DPYSL2, DUSP1, AHNAK, S100A4, CTSS, IRF8, S100A10, SERPINA1

Column: ppat.1013402.s007.xlsx-1-6_Spleen-Neutrophil-Gene
Genes (91): ELANE, NFKBIZ, MMP9, WLS, TREM1, TESC, SNX10, PGD, CRISP3, RFLNB, SERPINA1, GMFG, GLRX, BASP1, ANXA3, CTSG, TSPAN8, SERPINB1, RGS18, TXN, HK3, CSTB, HP, CD177, CHIT1, ALAS1, NUCB2, CD63, MPO, ACSS1, NFKBIA, S100A9, S100P, PRDX5, THY1, LST1, CSF3R, ACOD1, NCF2, SUCNR1, F5, MS4A6A, CSTA, LGALS3, HMGB2, LTF, TUBA4A, LCN2, PROK2, FOLR2, ALOX5AP, PTGS2, MS4A3, SLCO4C1, CPNE3, IGFLR1, TRAPPC5, EHD1, CST7, MMP8, CYBB, RBP7, S100A12, SEPTIN5, HNMT, PRSS57, TYROBP, CP, RNASE6, ITGAM, UPP1, PYGL, S100A8, OLR1, SOD2, PGLYRP1, IL1B, PADI4, CKAP4, G0S2, BTG2, LYZ, FGR, CEBPE, IFITM3, ENO1, CAMP, TKT, RGCC, CEACAM21, IRF2BP2

Column: ppat.1013402.s007.xlsx-1-7_Spleen-EosP_Eosinophil_P-Gene
Genes (89): HK2, TESC, TNFAIP3, CXCR4, LPCAT2, GPX1, CEBPE, PLIN2, BAZ2B, TKT, TGM2, PLCB2, LGALS1, SPI1, STX3, FGR, ITGB2, HMGB2, CTSE, ADGRG5, SIRPG, VIM, SEH1L, VASP, PRG2, ITGAM, TRPM2, ALOX5AP, TAGAP, SEMA4B, CD44, SUCNR1, STK17B, CST7, NUCB2, TSPAN8, GRAMD1A, ENO1, LST1, NFKBIA, DHRS7, PYGL, MYB, SLCO4C1, RFLNB, FLNA, RBP7, CDH17, SAMSN1, RAB37, PLEK, MAP2K3, ACTG1, CD63, PGD, SIGLEC5, CSF1, TRERF1, HK3, THY1, JAK2, IRF2BP2, AP1S2, NCF2, OLR1, ALAS1, FCRL3, AP2A2, TARM1, CORO1A, CKAP4, ATP6V0A2, DACH1, SGK1, UBASH3B, ARRDC3, CTSD, FAAH, PADI4, SERPINB10, CD24, MYO1G, RAB44, IL18BP, ACSL4, SYNE1, GMFG, TXNIP, CSTB

Column: ppat.1013402.s007.xlsx-1-8_Spleen-Erythroblast-Gene
Genes (93): ATAD5, H2AC25, HBA2, KIF11, MKI67, TFDP2, CDK1, ITSN1, APLP2, TMCC2, MARCHF2, PPIC, HMGB1, TUBA4A, R3HDM4, TPSAB1, AHSP, TRIM59, MAP2K3, DENND4A, PRXL2A, SLC14A1, FTH1, CA2, EPDR1, GPX1, RB1CC1, PON2, SPTA1, ACSL1, DLC1, DEK, PPP1R15B, STMN1, AP2A2, GFI1B, RHD, CENPE, DCK, FECH, UROS, TOP2A, AMMECR1, XPO7, RESF1, HEBP1, EPB41, SLC43A1, PRDX2, SLC25A37, CTSE, NCAPG, CENPF, TFRC, CLSPN, DNAJC6, MFHAS1, BLVRB, DMTN, ASPM, HECTD4, HBQ1, MT1G, UROD, FN3K, TUBB4B, E2F2, HMGB2, SMC2, MCM7, SOD1, MBOAT2, CD9, GTSE1, LMNA, EPB42, SLC2A8, RRM2, MGST3, SPECC1, NUDT4, PRC1, KIF22, ANP32E, H1-0, CD36, CTNNBL1, EIF2AK1, GATA1, CA1, SMC4, MCM3, BSDC1

Column: ppat.1013402.s007.xlsx-2-1_BM-T_cell-Gene
Genes (83): RPS12, CYTIP, BTG1, ID2, PTPRC, CD69, BST2, PRF1, CD8A, GZMH, RGS1, ETS1, DAPL1, CTSW, RPS7, JAML, ITGA4, CD3E, CCL4, SEPTIN6, HSPA1B, BTG2, STAT4, TRAT1, ZAP70, ATP1B1, ZBP1, NR4A2, PTPRCAP, BCL2A1, SEH1L, DUSP6, CD5, CCL5, NKG7, RPLP1, CADPS2, PLAAT3, IL2RB, STK17B, TNFAIP3, RAMP1, SPOCK2, PVRIG, APOL6, ZFP36L2, FGL2, JUN, GBP6, CD247, GATA3, IL2RG, CD3D, TNFSF8, CD96, TXNIP, FYB1, PTGER4, GZMB, GZMK, KLRK1, LTB, DUSP2, RESF1, GZMA, TSC22D3, IL18, CD2, KLRD1, IL7R, LGALS1, GNLY, SKAP1, SH2D1A, TOX, CD8B, KLRC1, CISH, P2RY10, PRKCH, CD3G, TIAM1, RPS23

Column: ppat.1013402.s007.xlsx-2-2_BM-B_cell-Gene
Genes (94): STMN1, CD79B, CXCR4, MYB, HMGB1, TCF3, MACF1, ARPP21, CLEC2D, MS4A1, FCRLA, VPREB1, SMARCA4, GRSF1, CHD9, CD81, ACP5, SPTBN1, CD200, RESF1, CD79A, BLNK, CD69, PLAC8, PNN, RERE, SOX4, TRIM22, PAXX, BCAS4, DCK, SYVN1, SWAP70, TCF4, INKA1, LTB, EPCAM, UHRF1, MBD4, IRF4, GLCCI1, GOLGB1, VPREB3, BTK, AKAP12, CD19, PTPRCAP, PSIP1, MIF, CD24, FCRL1, CD2AP, PRKX, KDM5A, TOP2B, ADAM9, SMC6, FBXO22, SEPTIN6, TAPT1, PLEKHA2, SDC4, IGLL1, SH2D6, CD40, ICAM2, ITPR2, ANKRD12, FAM107B, POU2AF1, UTRN, BTLA, CD74, GADD45A, ZCCHC7, EBF1, IFITM3, ID3, CAPSL, NIBAN3, ETS1, GAB1, L1TD1, CTSH, CD38, FAM53B, FCMR, JMJD1C, ARID4B, MEF2C, BTG1, TNFRSF21, HLA-DQA1, S1PR1

Column: ppat.1013402.s007.xlsx-2-3_BM-B_PBPC_cell-Gene
Genes (49): MZB1, GLCCI1, CST6, RRBP1, CTSH, CHCHD10, FCGR2B, FKBP11, SPATS2L, XBP1, SDF2L1, ITGA6, ISG20, LMAN1, PDIA6, TXNDC5, PIM1, ELL2, MANF, TEX9, HSP90B1, PARM1, EPDR1, GLO1, SEH1L, MT1G, TNFRSF17, TNFRSF13B, SPATS2, DERL3, POU2AF1, MT1B, SEC11C, PRDM1, PRDX4, IRF4, EAF2, ZBP1, MAN1A1, CLEC2D, TSPAN13, NUCB2, IGLL1, CSF2RB, SELENOM, PCMTD1, HSPA5, JCHAIN, KCNN2

Column: ppat.1013402.s007.xlsx-2-4_BM-MΦ-Gene
Genes (88): AQP7, PLD3, IL18, FCGRT, CD82, CPVL, GNPDA2, IFNGR2, CD81, ID2, FTH1, CD86, FCER1G, SLAMF9, VCAM1, SAMHD1, LRRC25, RGS2, GUSB, CST3, PSAP, SLC7A8, HEXB, SPATS2L, ADA2, HLA-DQA1, CTSS, FCGR1A, LRP1, C1QC, APOC1, EPB41L3, NRP2, CFP, LY86, CD300LF, SELENOP, SLC3A2, BPI, FCGR3B, AIF1, ITM2C, CD63, LGMN, PLA2R1, FABP5, CD14, TPP1, SLC40A1, CCL8, S100A6, C4BPA, SAT1, FBP1, PDK4, GPBAR1, NPL, MYO9A, CD68, APOE, NPC2, BLVRB, CTSA, ACSF2, HSPB1, C4BPB, FABP2, SPIC, ITGB5, PPT1, TYROBP, CD5L, HMOX1, PPARG, HEBP1, QPRT, CD300H, ABI3, GLUL, SLC11A1, CD163, TXNIP, CTSD, MAN1A1, C1QB, CTSZ, BLVRA, CD36

Column: ppat.1013402.s007.xlsx-2-5_BM-Neutrophil-Gene
Genes (92): PYGL, FOS, RAVER1, CAMP, SLCO4C1, CAPG, S100A8, SERPINA1, ALOX5AP, RFLNB, CP, ZFP36, ABTB1, CSTA, NFKBIZ, PTGS2, C19orf38, NFKBIA, MS4A6A, CSF3R, BTG2, ANTXR2, LYZ, SERPINE2, IL1B, EHD1, VASP, PROK2, CHIT1, G0S2, ACSS1, S100P, MMP8, PADI4, RGS18, HP, CEBPE, CEACAM21, SAT1, FOLR2, CYP4F8, PGLYRP1, TYROBP, SOD2, UPP1, WLS, F5, LGALS3, TMEM92, ITGAM, GADD45A, CCDC125, S100A12, LST1, TUT7, GPCPD1, GLRX, LTF, SYNE1, TKT, MMP9, LILRB5, CRISP3, TESC, SERPINB1, SNX10, CDKN1A, CXCL14, HMGB2, IFITM3, TREM1, NCF4, SEPTIN5, PGD, CCPG1, NCF2, TSPAN8, TRIB1, BASP1, CKAP4, TCN1, DUSP1, HK3, S100A9, CPNE3, LCN2, CD177, GMFG, RNASE6, GRINA, FGR, GRAMD1A

Column: ppat.1013402.s007.xlsx-2-6_BM-NP-Gene
Genes (83): PYGL, TMEM92, TUBA4A, HMGB2, KIF11, OLR1, CD200R1, FOLR2, SLCO4C1, CP, ALOX5AP, PTTG1, TRAPPC5, ANXA3, KIF22, SERPINB1, H2AC25, CCNB1, CDK1, CD63, SMC2, CSTA, TSPAN8, SEPTIN5, CD177, NUSAP1, CENPE, SPC24, BPI, AURKB, LCN2, GTSE1, NUCB2, UBE2C, HMMR, TPX2, CRISP3, S100A9, SQOR, H3C6, S100A8, DLGAP5, CPNE3, NCF4, ASPM, S100A12, CEACAM21, S100P, NDC80, IFITM3, UBE2S, KIF14, TUBB4B, TESC, PRDX5, CEBPE, RRM2, MS4A3, CST7, SUCNR1, BIRC5, IGFLR1, CENPF, IL13RA2, PROM2, EMP3, LST1, SMC4, MS4A6A, LTF, TOP2A, LYZ, ITGAM, CHIT1, PGLYRP1, CKAP2, KIF23, DEPDC1, CAMP, KLF5, RFLNB, RGCC, NCAPG

Column: ppat.1013402.s007.xlsx-2-7_BM-MP_Myeloid_P-Gene
Genes (87): PYCARD, BPI, AP1S2, CD86, TCIRG1, ANXA1, CLEC4D, RNASE6, SPP1, CCR2, AHNAK, HSPB1, CTSG, CST7, HSPH1, RPS23, MYOF, TIMP2, S100A10, CD63, CCL23, SERPINB10, CENPE, TOP2A, FOLR2, F5, LGALS1, RPLP1, STING1, FGL2, S100A6, TMEM150B, HSP90B1, LMO2, HSPA1B, CXCL14, ITGA4, JUN, RBP7, VCAN, RPS20, GUSB, LMNB1, PLBD1, FCN1, SERPINA1, FLNA, ALAS1, FOS, TYROBP, APOBEC3G, IFI30, RGS2, LYZ, CD14, NME2, HSP90AB1, SMPDL3A, MT1G, CCDC88A, DUSP1, VMP1, THBS1, CTSS, CSTB, VIM, ELANE, TNFSF13, EPSTI1, S100A4, MPO, ID2, RPS12, MGST1, EMP3, CST3, MS4A3, TMPO, CPVL, THY1, TLR8, NLRP3, PRDX5, AIF1, DPYSL2, ZFP36L2, TPM4

Column: ppat.1013402.s007.xlsx-2-8_BM-EosP_Eosinophil_P-Gene
Genes (19): NME2, NPM1, HMGB1, LGALS1, RPS12, RPS20, HSP90AB1, SEH1L, SERPINB10, PRG2, S100A4, SPC24, RPS7, FCN1, PYCARD, STMN1, MIF, RPLP1, RPS23

Column: ppat.1013402.s007.xlsx-2-9_BM-EP_Erythrocyte_P-Gene
Genes (89): TOP2A, CA1, FN3K, UROD, RRM2, HSP90AA1, ATAD5, SLC14A1, TUBA4A, RHD, DEK, PON2, HBA2, BIRC5, RAD21, MCM3, GFI1B, DLC1, HEBP1, MBOAT2, H2AC25, SOD1, AMMECR1, MGST3, PPIC, CTSV, KIF23, EPB42, ANP32E, HECTD4, UROS, PRXL2A, AHSP, TFDP2, SMC1A, CENPF, DMTN, TPX2, CENPE, NUDT4, LMNA, SMC4, RESF1, SLC43A1, FTH1, HMGB1, SMC2, DLGAP5, DNAJC6, E2F2, CA2, TMCC2, HSP90AB1, CKAP2, GTSE1, TUBB4B, CDK1, CLSPN, KIF22, NUCKS1, SLC25A37, CD9, SLC12A2, NOSTRIN, MT1G, SLC43A3, HBD, MKI67, CTNNBL1, BLVRB, SLC2A8, C1QBP, DCK, DNMT1, MT1B, EIF2AK1, ASPM, MFHAS1, STMN1, KIF11, RPS20, GATA1, NCAPG, H3C6, TFRC, CTSE, PRDX2, IFITM3, SIVA1

Column: ppat.1013402.s007.xlsx-2-10_BM-MgK_Megakaryocyte-Gene
Genes (90): PPIF, MMRN1, RAB38, ZFP36L2, SOD1, RPS12, PSIP1, DNAJC6, TUBB2B, GFI1B, RAB37, NME2, RPS23, MYCT1, FYB1, CD63, SVIL, GATA1, CALD1, ITGA2B, HEBP1, NBEA, RPLP1, CD9, HSPA1B, RBPMS2, CTSE, TPM4, SLC45A3, RPS20, MGST1, C1QBP, HSP90AB1, MYC, SELP, AKAP9, FTH1, BMP2, STMN1, CD200, RGCC, NPM1, LMNA, ADGRG1, RNASE1, GATA2, ITGA4, CD36, PTTG1, SPARC, EPDR1, PRXL2A, PPIC, REV3L, PDE5A, GP9, KLRG1, TUBA4A, MFGE8, BLVRB, RXFP1, TFDP2, DOK2, YBX3, CENPE, MGST3, ANGPT1, SLC40A1, STOML2, MYL9, MBOAT2, PLEK, MPL, NME1, NUCKS1, PRSS27, MKI67, SCN9A, SOX4, TPSAB1, CSF1, ATP8A1, MEF2C, TOP2A, SLC2A5, MYB, GLO1, HSP90AA1, RGS10, MIF

Column: ppat.1013402.s007.xlsx-2-11_BM-Stroma-Gene
Genes (93): TM4SF1, GLO1, ID1, RAI14, FNDC3A, S100A6, MAN1A1, IFI6, PLXND1, TGFBR3, TIMP2, EEIG1, MT1G, HSPB1, C3, CD9, NRN1, CXCL12, STC1, CCL14, ICAM2, VAT1, SEMA6A, CALD1, SELENOP, ID3, CDH5, TPM4, CD81, FSCN1, LIMCH1, TGM2, SPARC, IGFBP7, ITM2C, SELE, TM4SF18, C1R, CNN3, ITGA1, CTSV, BST2, IL13RA2, PECAM1, HSPG2, VWF, CTSD, KLF4, CRIM1, APOE, TSPAN7, TNFSF10, PLVAP, FOS, LMNA, TIMP1, SERPING1, FRMD4A, PMP22, PLK2, SEH1L, MYCT1, SQSTM1, HSP90AA1, DEPP1, DAB2, C1S, LTBP1, CDC42BPA, TFPI, ZCCHC24, ENPP2, ETS1, PLTP, DUSP1, STAB1, TIMP3, F8, C4B, CEMIP2, HSP90B1, UTRN, JUN, SPTBN1, SYNE2, SLC3A2, MGAT4B, RBP1, EFNB1, MYL9, ADGRL4, HTRA1, MYLIP

Column: ppat.1013402.s007.xlsx-3-1_PBMC-T_cell-Gene
Genes (83): CD3E, RPS20, TRAT1, PIK3R1, EPB41, RPS4X, PVRIG, GZMA, TNFSF8, RPS11, RPS8, TIAM1, SH2D1A, PSEN1, RPS17, DAPL1, KLRK1, TIMP1, CADPS2, LTB, EMP3, CCR7, GZMB, RPS23, SEH1L, ZFP36L2, SSX2IP, PTPRCAP, FYB1, IL7R, RPS19, RGCC, CHCT1, CDC25B, ETS1, CD96, GNLY, CD5, NKG7, RPLP1, LEF1, SPOCK2, SKAP1, GBP6, AHNAK, TNIK, CD6, CD247, CD8B, CD2, CD3G, CD4, IL2RB, LGALS1, RPS18, RPS15A, KLRD1, CD8A, RPL13A, RGS10, GRAP2, STAT4, ATP1B1, CTSW, RPS7, RPS12, THEMIS, GATA3, CD3D, CAMK4, ZAP70, RPL21, SCML4, RPL35A, CISH, RPL22L1, GZMH, RPS27A, FAM107B, CCL5, BST2, S1PR1, RPL34

Column: ppat.1013402.s007.xlsx-3-2_PBMC-B_cell-Gene
Genes (86): FCRLA, ATM, RPL35A, SPTBN1, SEH1L, RPS12, CHCHD10, CD22, RPS7, H2AC25, PLEKHA2, IRF8, SLC4A7, TCF4, RPL28, CCDC50, RESF1, HLA-DOB, CD19, BANK1, CD200, CD40, POU2AF1, RPL34, SMC6, TEX9, BCL11A, MEF2C, SYVN1, RPL21, POU2F2, RPS4X, NIBAN3, HLA-DMB, RPS18, RPS11, SWAP70, FTH1, RPS23, CD74, EPCAM, ITPR2, AP1B1, RPS8, CD79A, MIS18BP1, BEND5, MIF, FCRL5, SMCHD1, RALGPS2, PLAC8, FAM3B, HLA-DRA, INKA1, WDFY4, TNFRSF21, ADAM9, BLNK, FBP1, CD69, RPS20, FCMR, MS4A1, CD79B, TCF3, ID3, RPS27A, BTLA, FCRL1, BCAS4, CTSH, VPREB3, FUCA1, IKZF3, PTPRCAP, HLA-DOA, IFITM3, MX1, SLAMF9, HSP90AB1, C1orf54, HVCN1, RPS17, RPS15A, NDC80

Column: ppat.1013402.s007.xlsx-3-3_PBMC-B_PBPC_cell-Gene
Genes (89): TRIB2, MZB1, HSPA5, SPATS2L, HSP90B1, POU2AF1, S100A10, MT1G, CD79A, ZBP1, ISG20, TNFRSF13B, TEX9, LMNB1, MEF2C, SPATS2, TUBA4A, BCL2L11, ELL2, SPTBN1, RPS18, CD70, ASPM, BEND5, TXNDC5, RPS27A, IFITM3, CLSPN, LMAN1, TXN, GLCCI1, SPC24, EPCAM, RPS12, H2AC25, FKBP11, CENPW, PNP, SDF2L1, HSP90AB1, IRF4, PPA1, EAF2, RRBP1, FCMR, RPLP1, CCDC34, KIF20B, RPS11, MIF, RPS20, BIRC5, PLXNC1, CD81, MT1B, STMN1, CDC20, IFI30, TCF4, MANF, MCM3, FCGR2B, CTSH, DLGAP5, KIF11, TOP2A, PRDM1, DERL3, ACTG1, MKI67, AURKB, ITGA4, RRM2, RPL28, CDC25B, CHCHD10, ITGB1, VIM, C12orf75, SEC11C, NCAPG, CENPE, TPM4, KIF22, PLAAT3, SMC4, CENPF, RPL22L1, IGLL1

Column: ppat.1013402.s007.xlsx-3-4_PBMC-Monocyte-Gene
Genes (93): ADGRE3, CXCL14, CTSS, TXNIP, PREX1, FANCD2, CST3, RGS18, NOTCH2, LYN, FOLR2, S100A4, RSAD2, ENO1, SMPDL3A, SNX10, RNASE6, EFHD2, RNASE1, OAS1, SAT1, TXN, XPO6, RGS2, EHD1, GMFG, SGMS1, FCN1, THBS1, CSF3R, S100A6, NFKBIA, ITGB2, PYCARD, VIM, CD14, FCER1G, NUDT4, TREM1, SPP1, CSF2RB, ZFP36, RARA, LST1, MGST1, APOBEC3H, AIF1, IGSF6, FGL2, CCL23, FOS, NCF2, CCL14, BASP1, IL18, LGALS3, TYROBP, IL1B, TIMP2, ANXA1, TLR8, APOBEC3G, FCGR3B, SERPINA1, GGH, VASP, FGR, SIRPG, FCGR1A, MYL9, SAMD9L, HSPB1, CYBA, VCAN, SOD2, SPI1, S100P, CD86, GADD45A, ISG15, HP, IFNGR2, DUSP1, F5, LYZ, TMEM150B, ITM2B, UPP1, SGK1, SERPINB10, BPI, PRDX5, SORL1

Column: ppat.1013402.s007.xlsx-3-5_PBMC-Neutrophil-Gene
Genes (91): GADD45A, ALOX5AP, TRAPPC5, WLS, ANXA1, CEACAM21, VASP, LGALS3, FGR, ACSS1, HCK, SEPTIN5, PKM, RAB27A, CD24, PADI4, GLRX, SOD2, CPNE3, S100A9, PYGL, SYNE1, TKT, CCDC125, FOLR2, XDH, HMGB2, S100A12, ACAA2, TXN, ACTG1, TYROBP, ABTB1, CKAP4, C19orf38, LCP1, SPI1, SAMSN1, ENO1, LCN2, CYBA, VSIR, F5, NCF4, PRDX5, SUCLG2, LYZ, LTF, GRAMD1A, SERPINA1, PGLYRP1, CXCL14, NUP93, IFITM3, MYO1F, ITGAM, PROK2, SERPINE2, METTL9, S100A8, TSPAN8, HP, RFLNB, GMFG, SERPINB1, PGD, ITGB2, CYP4F8, TALDO1, AP1S2, SNX10, ALDOA, HK3, ACSL3, GLIPR2, PNP, TESC, DGAT1, LST1, CCPG1, RGS18, S100P, RNASE6, GRINA, UPP1, ANTXR2, MMP8, BST1, SLCO4C1, PRSS57, MMP9

Column: ppat.1013402.s007.xlsx-4-1_Spleen-CD4_T_CD4_T_cell-Gene
Genes (91): CD3G, AHNAK, PTPRCAP, DOCK10, NR4A2, CD40LG, CD6, FYB1, ANTXR2, LAT, JUN, CTSW, CISH, CXCR4, CD69, RPS7, CYTIP, IL7R, EPB41, LGALS1, BTG1, TSC22D3, PTGER4, SPOCK2, CXCR3, STK17B, SEH1L, TNIK, FGL2, CD5, TMEM71, CD4, SKAP1, TIAM1, VIM, GMFG, EMP3, STAT4, ZFP36L2, FAS, ZBP1, ATP1B1, SH2D1A, LGALS3, GBP6, TNFRSF18, BCL2A1, TNF, TNFAIP3, ACTG1, IFNGR1, DUSP6, ICOS, PTPRC, ZAP70, ID2, SAMHD1, GZMA, IL2RG, LTB, TNFSF8, TRAT1, FOS, CCL5, GATA3, CD2, EEIG1, CD247, BST2, ETS1, PIK3R1, DAPL1, BHLHE40, IL2RB, OPTN, DPP4, GZMH, THEMIS, P2RY10, TNFSF10, B2M, CD3D, RGS1, BTG2, RPLP1, PVRIG, CORO1A, CD3E, RGCC, KCNA3, TBC1D10C

Column: ppat.1013402.s007.xlsx-4-2_Spleen-CD8_T_CD8_T_cell-Gene
Genes (86): SKAP1, RAMP1, KLRC1, ATP6V1G3, CRTAM, PTPRC, HPCAL1, CD8A, LTB, OPTN, CCL4, IL2RB, PLIN2, GZMB, CHN2, NCR3, TNFSF8, PRKCH, JAML, PIK3R1, NKG7, KLRG1, SEH1L, CD2, P2RY10, TNFAIP3, COX6A2, STK17B, PTPRCAP, TOX, CCL5, CD3D, PRF1, APOL6, PLAAT3, GATA3, ACTG1, SERPINE2, GZMA, SPOCK2, IKZF3, CD27, ZFP36L2, RPS23, SYTL2, KLRD1, TNFSF10, DUSP2, FYB1, NR4A2, IL2RG, CD7, CTSW, CD3G, DDIT4, BST2, RESF1, EFHC2, ZAP70, ALOX5AP, ETS1, PTGER4, CD3E, TRAT1, RAB37, SH2D1A, TIMP1, PDE3B, ATP8A1, CD96, SYCE2, SYTL3, GZMH, BTG1, PRKACB, CHCT1, STAT4, DOCK10, ITGA4, IL7R, DAPL1, KLRK1, XCL1, PVRIG, CD247, IL18

Column: ppat.1013402.s007.xlsx-4-3_Spleen-DP_Double_Pos_T-Gene
Genes (88): FYB1, CD3E, MALT1, RPS12, FGL2, CD40LG, GMFG, RGS1, CD6, CD5, BTG1, SEPTIN6, ATF7IP, PVRIG, FLT3LG, KDM5B, CHCT1, BTG2, STK17B, EMP3, LGALS1, SH2D1A, ZAP70, ACTG1, RGCC, TXK, FAM107B, IL2RG, SEH1L, UTRN, CD8B, RESF1, GRAP2, CTSW, RIPOR2, RPS23, LTB, RGS10, TBC1D10C, JUN, PIK3R1, CD2, SPOCK2, TREM1, SMCHD1, TRAT1, SKAP1, DAPL1, TMEM71, CORO1A, ZBP1, DUSP6, RPS20, SCML4, PMEPA1, DNAJB1, CCSER2, RPS7, CD69, ATP1B1, RASA3, CD3D, THEMIS, TNFSF8, CD3G, PLAC8, KCNA3, S1PR1, TSC22D3, PIK3IP1, PHTF2, PTPRC, SELL, ARAP2, CD8A, CD247, LAT, ETS1, TXNIP, RPLP1, CISH, BST2, PTPRCAP, P2RY10, IL7R, RCAN3, TIAM1, CD4

Column: ppat.1013402.s007.xlsx-4-4_Spleen-NKT-Gene
Genes (90): FYB1, PVRIG, YBX3, PRKX, CRISPLD2, PIK3R1, TYROBP, DOCK10, EFHD2, RESF1, S100A11, TUBB4A, ATP6V1G3, EFHC2, CD3D, THEMIS, CD27, RAVER1, SH2D1A, CD9, APOL6, S100A6, GZMH, PTPRC, NKG7, ACTG1, BHLHE40, PIP4K2A, SKAP1, CD247, SYTL2, SERPINB9, TNFAIP3, ACP5, PSTPIP2, TIMP1, ADGRG1, GZMB, ITGAL, CD7, KLRD1, GZMA, SYTL3, DAPL1, GATA3, ID2, PRF1, TXK, TBX21, SPP1, PTGER4, CRTAM, EPDR1, SH2D2A, IFITM3, ITGB2, KLRK1, MATK, EMP3, CD96, IL2RG, LAIR1, IL2RB, MYCBP2, FSCN1, RGS1, ETS1, SPOCK2, NCR3, RIPOR2, ZAP70, CD2, STAT4, TRAT1, FCER1G, BST2, SYNE1, TBC1D10C, IL18, MFGE8, AHNAK, PRKACB, APBB1IP, XCL1, LGALS1, KLRG1, PRKCH, GNLY, CHCT1, ALOX5AP

Column: ppat.1013402.s007.xlsx-4-5_Spleen-ImmB_Immature_B-Gene
Genes (93): ANKRD11, SOX4, IGLL1, LIMD1, CD302, ANKRD12, FAM107B, ITPR2, SMC4, HMGB1, ERO1B, INKA1, CTSH, ADAMTS7, TMPO, HMGB2, LMNB1, CD79B, FCMR, TAPT1, VPREB1, H2AC25, GAB1, CD24, LHPP, STMN1, SDC4, NIBAN3, MYB, TCF4, GADD45A, CD2AP, PRKX, PTPRCAP, EHD4, CTNNBL1, CD69, SYVN1, BLNK, UHRF1, CENPE, CXCR4, CD79A, IGSF9, CHD1, TPM2, KDM5A, PAX5, ANP32E, GRSF1, ACP5, GADD45B, HSP90AA1, TCF3, TOP2B, IRF4, SPTBN1, CAPSL, CENPF, TNFRSF21, EBF1, TOP2A, HCK, TP53INP1, MBD4, DCK, FAM53B, GLCCI1, MND1, PAXX, FCRLA, UTRN, DEK, AHI1, MIF, SYNE2, CD19, EPCAM, VPREB3, FCRL1, CECR2, S1PR4, SEPTIN6, POU2AF1, DENND4A, PLEKHA2, RB1CC1, PYGM, TFDP2, ZBTB18, ACSS1, JMJD1C, CD38

Column: ppat.1013402.s007.xlsx-4-6_Spleen-NB_Naive_B-Gene
Genes (90): IFITM3, SYK, CD69, PLEKHA2, RALGPS2, ARID4B, LMO2, TEX9, SPTBN1, SELL, HLA-DMA, FCRLA, SMC6, BTG1, RPS7, CD19, HLA-DOB, RESF1, TMEM71, BTLA, STK38, ARID5B, PTPRCAP, TRIM22, TPM2, ADAM9, MYCBP2, LTB, MIS18BP1, CAPG, CD22, MBD4, ZNF318, FCMR, TSC22D3, ID3, ITPR2, TMEM154, CORO1A, ATP8A1, PLAC8, CD79A, PTPN6, IFI30, FAM107B, SEPTIN6, BCAS4, ELL3, MS4A1, S1PR1, ADD3, HLA-DRA, JMJD1C, FCRL1, INKA1, AP1B1, BANK1, HVCN1, STK17B, SMCHD1, BLNK, IL2RG, CD40, BCL11A, SLC4A7, SYVN1, SWAP70, HLA-DMB, CXCR4, VPREB3, SPOCK2, IKZF3, MEF2C, ACP5, CD79B, RASA3, FAM3B, RIPOR2, CARD11, ATM, CD74, NIBAN3, CD200, POU2F2, FCRL5, MX1, ETS1, RPS23, RPS12, HLA-DOA

Column: ppat.1013402.s007.xlsx-4-7_Spleen_AB_Activated_B-Gene
Genes (91): HLA-DOB, BLK, LMO2, TMEM154, HLA-DMB, BCAS4, PTPN6, ATP6V1G3, HLA-DRA, RALGPS2, PPIF, BCL2A1, NPM1, CCR6, RPS20, HSP90AB1, SDC4, FCRL3, FBP1, FCMR, S1PR1, CARD11, CDCA5, SH2D3C, CHCHD10, SWAP70, RPS7, CD19, CD22, RUFY3, IFITM3, BCL11A, BLNK, LY86, PTPRCAP, CD74, ABI3, CD79B, MYCBP2, ATM, POU2AF1, ADAM9, TMEM273, MS4A1, SYCE2, STK17B, PLAC8, JMJD1C, SMC6, LTB, APOL6, BTG1, FGD2, HLA-DOA, PTGER4, BANK1, C1orf54, IL6, ID3, FCRL1, BTLA, HLA-DMA, FCRLA, TCF4, INKA1, VPREB3, SELL, UTRN, DNASE2, CD82, MYC, ARHGAP25, MX1, RPS23, TBC1D9, PDE4B, RPLP1, VAV3, CD79A, SEMA7A, MIF, CD69, CD40, TNFRSF13B, RPS12, WDFY4, DKK1, EML4, MEF2C, FCRL5, CCDC50

Column: ppat.1013402.s007.xlsx-4-8_Spleen_MB1_Memory_B1-Gene
Genes (94): CD22, MEF2C, ATP6V1G3, GRK3, ADD3, HLA-DOB, SMC6, BTLA, HLA-DMB, MIS18BP1, PLBD1, SPTBN1, ADAM9, TLR3, TSC22D3, HCK, MYCBP2, APOL6, NAPSA, CCDC50, PLEKHA5, IRAK2, PTPRCAP, UVRAG, FTH1, CCR9, TBX21, BTG1, TCF4, CD74, TRIM22, HCLS1, BCAS4, SLC4A7, SYVN1, BANK1, RPS7, FOLR2, AP1B1, RASA3, HVCN1, INKA1, SYK, FCGR2B, ID3, PLAC8, MS4A1, MBD4, CD19, CD79A, C1orf54, BLNK, SMCHD1, FCRL5, WDFY4, TFEB, CD79B, LCP1, NDC80, CAPG, POU2F2, JMJD1C, HLA-DMA, ACP5, RHOQ, ATP8A1, SLAMF9, P2RY10, CXCR4, ZEB2, IRAG2, IFITM3, LYN, MSN, FCRLA, RALGPS2, PTPN6, ARID4B, MALT1, PTPRC, STK38, IKZF3, CD40, BATF, LMO2, SWAP70, HHEX, MFHAS1, SH2D3C, IRF5, ATM, SEH1L, HLA-DRA, STMN1

Column: ppat.1013402.s007.xlsx-4-9_Spleen_MB2_Memory_B2-Gene
Genes (80): CARD11, CST6, KLHL14, NPPC, IFITM3, HLA-DOA, CHCHD10, HSD17B14, PTPRCAP, HOOK1, RPS7, CD74, ABLIM1, BEND5, RPS23, CD22, HLA-DOB, MX1, TAFA3, RPLP1, ACOX2, MAP7, CCDC50, PPM1N, CALD1, BCL2A1, ABI3, CPLX4, BLK, ATP6V1G3, PTPN6, S1PR1, SDC4, DKK1, IL7, IL6, HSP90AB1, NME1, CDCA5, PPIF, TNFSF4, SWAP70, FNBP1L, CATSPERG, SHD, GDF11, BANK1, SLC48A1, SEH1L, CD70, PLAC8, NXPH3, FCRLA, MYC, TFEB, NPM1, BIN1, C1orf54, MIF, HLA-DQA1, HLA-DMB, TNFRSF13B, TMEM273, TM4SF1, MS4A1, RRAD, NSG1, HAAO, VPREB3, FCRL3, RPS12, RPS20, SYCE2, MT2A, MON1A, ID3, CD79A, BCAS4, HCLS1, FBP1
